Paper: PMC9701233 (part 3 of 4)
Gene lists read by software from the paper's tables and supplementary files (Rummagene). Names were converted to human gene symbols, whatever the organism studied; row order is not kept.

Column: 42003_2022_4264_MOESM3_ESM.xlsx-Muscle_Progenitor-Unnamed_0
Caption: renal disease. To generate kidney organoids to model TGFβ responses, we adapted the protocol of**1**  Supplementary Data 1
Genes (1206): FAM171A2, ANP32B, ST6GALNAC5, SGCB, GGH, CASQ2, SEMA6A, RBFOX2, NUCKS1, IGDCC3, MYL6B, MYOZ2, DYRK2, RPL13, COL5A2, HOXB7, GLIPR2, SUPT16H, HMGB3, UBE2L6, NKAIN4, SPCS1, PTN, TMSB10, MAP4, SSBP3, ACTN2, TIMP2, HMGB2, DOCK11, JPT1, EFHD1, RPL27A, MZT2B, H3-3B, APOE, TRIM55, DBI, SRRM1, UBR4, SNX6, PREX1, MRPS6, CDH2, MYH9, CD99, TACC1, ACAT2, FGF13, MTSS2, PDIA6, LBR, JPH1, CASZ1, TCF12, SKP2, B3GALT2, FTH1, PACS2, HACD3, CRABP2, DOCK6, EMP3, SRSF2, MIDEAS, TCEA3, PPM1F, MTHFD1L, TMSB4X, DTD1, MOB4, TTYH1, SPCS2, LSAMP, SKP1, ALPK3, UCP2, RBM38, IGFBP7, SCD, GPC1, SCO1, ARID4B, ARHGAP6, SESTD1, SRPK3, RAI14, QKI, LTBP4, HEBP1, HOXA7, PITX2, PPP3CA, SSR4, XIRP2, HTRA1, LGALS1, KIF21A, FARP1, PSEN2, GOLIM4, SLC15A3, PNISR, RPL29, ANXA2, CSRP2, DLL1, RBM8A, DNAJC1, MID1, COX6A2, TMEM14C, MGLL, SDCBP, RBMX, LRRN1, TXLNB, KIF20B, EFNB1, ABCC9, IGFBP3, MT-ND4, VAT1, RPS3A, SOHLH2, JAM3, TNPO1, PTBP1, COX7A2, SFRP1, ESYT1, ARPC5L, SUCO, HRAS, RPL7, MPC2, PREPL, SRP9, MYH3, SMC3, BOC, JSRP1, TNIK, NHERF1, AFDN, GTF2I, MT-CO1, FRMD4A, MOSPD1, GATAD2A, TBCA, NEXN, CASP9, EEF2, DDOST, CALCRL, PLS3, SLITRK4, PLPPR3, AGPAT5, CALM2, HNRNPA3, CFL2, CRTAP, SNX18, RPL10, ARPC3, ATP5ME, MAP1B, CAPN6, DNAJC10, GSTM3, ZNF462, EIF4A3, KREMEN2, GLI3, RTN3, FGD4, ZNF106, FILIP1, MYOF, CENPV, RPS23, PKM, TIMM13, PAX3, COL3A1, MYL6, DLG2, TRAF4, CTSL, LMCD1, ITM2C, NOTCH3, SF3B6, RPL35, ARMCX2, OAZ2, ACP1, KPNA3, RELL1, MACROH2A2, PPFIBP1, RAPGEF1, RASD1, IFI27L2, GSTP1, PTMS, CYBA, DDX17, MTSS1, AKAP12, TRIP12, CELF2, ZNF521, SET, PRXL2A, NES, CCDC90B, COMMD1, MICU2, NT5DC2, PGBD5, MRLN, CALR, GPR161, ACTB, MYH10, ZFHX4, CAP2, MACROD1, PRR16, HES1, MORF4L1, HECTD4, DR1, ZCCHC24, OBSL1, KLHL31, EBPL, COL19A1, COL6A3, GMNN, RPL8, RPL36A, KCNMB4, SERPINF1, GALNT1, GINS2, FOXO3, BBLN, EML4, NUDT14, DCBLD2, PCBP2, GYPC, SERTAD3, TRIM24, MYL5, AMOT, RPL19, EIF1, SYNPO2L, TEAD4, CHD4, RPL27, LAPTM4B, RALGPS2, LMAN1, ADAMTS5, RCN1, NDN, MYEF2, CDK4, MIMS2, TMEM160, STK26, RYR1, LOXL1, TPM3, STRN3, SLC16A1, MT-CO2, EHMT2, S100A6, H1-2, CAMK2N1, TMEM38A, DYNC2I2, CD63, SNTB1, ZEB1, RPL12, TMEM97, APAF1, CNN3, RPRM, FNBP1L, SOX11, BTG1, MARCKS, GTF3A, MICOS13, COL6A2, BASP1, MAD1L1, IDH2, C1QTNF4, TUBA4A, NEDD4L, UBA2, CCDC34, SEMA6B, NFIA, EDF1, PLEKHA5, PSAP, MNAT1, COTL1, CLSTN1, PRCP, ITGB6, IL17B, NAT14, PNO1, ESD, SRSF7, INPP4B, EVL, MYMK, SH3GLB1, ATOX1, IGFBP2, TUBA1A, YWHAZ, SGCD, ANKRD36C, PNN, AEBP1, TRAF5, CDH6, MEF2C, CALM1, RND2, HTATSF1, DBN1, TPM4, NEFM, RBP1, NDFIP1, CCDC80, PRKDC, N4BP1, GIT2, HMGCS1, RAC3, CPE, TKT, RXRG, SRPK1, PPP3CB, MRPS26, FRAS1, OCIAD1, FKBP10, TMSB15A, SHTN1, APOBEC2, MSRB2, NIPSNAP3A, AMOTL2, SAT1, JARID2, YBX3, ATAD5, AP2S1, GMPR, FLNC, HP1BP3, PURB, TRIM72, RPS13, PTPN21, TACC2, MPC1, PRRC2C, PSIP1, PEBP1, EFHD2, DHX40, FAT1, CSNK2A2, PGD, KLHL41, BCCIP, LRRFIP1, ACHE, SNRPF, MTURN, ACVR2A, LSM2, RAB2A, RHOBTB3, CDKN1C, SMARCB1, HMGN3, CARHSP1, ATP5MC2, CNTNAP2, PARM1, HES4, FSTL1, PON2, SMC5, KNOP1, ZIC2, DMPK, ATP6AP2, TSPAN6, PDLIM3, CBX1, HSPB1, WDR44, RAPSN, KIAA1217, LSM4, STC2, XRN2, SMDT1, MAPRE1, MSX2, CLCN5, RIMS4, ADAM12, NKTR, ATP2A1, MACROH2A1, MYOG, HSPA5, DSP, TJP1, MRAS, SVIL, UCHL1, PFN1, CENPF, NAV3, TRIL, SMPX, TARS3, SDC2, ARLN, SMARCD1, MARCKSL1, SNRPN, DDB1, APLP1, SLC22A17, RPL9, SHISA2, PPP1R14B, TNNC2, BRD3, NUDT5, MRPL41, MYL4, FTL, CRABP1, FJX1, HMGCR, FADS1, E2F8, VDAC2, HLTF, MYH8, TULP4, JAM2, SH3PXD2A, ZFP36L2, SON, EEA1, TMEM38B, CDV3, MYPN, TALDO1, ATP2B1, CDC25B, VEZF1, COMT, TXNDC17, MXRA8, BST2, HMGA1, YES1, HNRNPK, RPL18, RSL1D1, TBX15, COL4A2, RERE, CITED1, PKIA, RPL5, CPXM1, USP13, WASF1, POLE4, GATM, ARPP21, EHBP1L1, CDK14, MAP4K4, SNRPE, ERG28, ATP5MC3, CACNA2D1, SBDS, FAT3, DAD1, SRSF9, CETN2, CAVIN4, TUBB4B, RPL21, FST, TNNI1, GAMT, SNRPB, DLK1, EDN3, HNRNPAB, FAM50A, UBE2E2, HYAL2, RHOC, SH3BGRL3, EBP, UBA52, VASP, PSMD1, TPBG, COA4, AGO2, TMPO, CIBAR1, PPM1G, MEST, UNC45B, OAF, MYL9, HDIP1, TSPO, SASH1, SFRP2, HSPH1, REPS2, LMNB1, FAM89B, CCDC85B, TNNT3, THRAP3, EHD4, SMYD1, HMGB1, SMC4, DUT, SCAF11, NUCB2, CKM, SMARCA1, BPTF, PRAG1, CLU, EIF2AK4, MSTN, MYL1, YPEL5, TET1, ID2, DHX29, TUBA1B, TMBIM6, RWDD1, ZSWIM6, ROCK2, LZTS1, PEG10, NONO, FDPS, ERH, BCL2L1, ENDOD1, SPRING1, PRKX, USO1, OAZ1, PDIA3, LAPTM4A, RCN2, C1orf105, TPM1, HSP90AA1, DEK, CKB, KLF5, AFF4, CRYAB, FBN2, AP1S2, ADD3, AKAP9, FBXW7, FKBP2, DHCR24, CCND2, STRBP, PRUNE2, KATNBL1, TNC, RNF130, SMCO4, RSPO3, OCIAD2, PTPRF, CLIC1, TUBB, H1-10, C11orf58, PSMC3, PXDN, HMGN1, DACH1, PTPN11, HNRNPA2B1, TNNT2, RTN2, BAZ2B, RPL26L1, MEF2D, RPL37, TGIF1, TOP2A, NKD1, SINHCAF, MCFD2, GNAI2, SQLE, SOD1, RARA, MSMO1, PLXNA2, LMNA, DDR1, RPS2, HRC, CD81, NUDT16L1, CDKN1A, PRADC1, MICAL1, TLE1, NELL2, STAC3, CTHRC1, ITGA6, DNAJA1, PRELID3B, UTP11, FBXO10, KIF1A, MLLT3, SRP68, LRP5, STMN1, RAN, CDH11, RANBP1, MYOD1, ZC3H13, PTTG1, GDI2, DCX, PDLIM4, MEIS3, NASP, GRSF1, FSCN1, COXFA4, RBPJ, NDUFS8, AGL, FEZ1, YWHAE, SNX2, CANX, NICOL1, PTPN12, NCS1, MYMX, ILF2, RBM24, TPM2, XPO4, SARAF, RPS18, SPTBN1, HLA-A, H2AX, KDM6B, COBL, OSBPL8, COL1A2, TMEM131L, KMT2E, NANOS1, SELENOK, HIPK2, CALD1, LPAR4, HSP90B1, DES, TMEM88, NCAM1, TIMP1, VPS37B, TMOD3, PCNA, IFITM3, KLHL21, PPT1, PRICKLE1, TUBB2B, NXN, TCEAL9, TPT1, DDAH2, IL32, KDELR1, KIDINS220, HNRNPM, HNRNPA0, PRDX1, BEX1, ID4, U2SURP, SMIM30, PSAT1, FBLIM1, SPARC, AKT1, CPEB4, RIOX2, ARHGAP21, NMRK2, ENDOG, FLNA, ALPK2, CCDC160, SH3BGRL, GNB2, PDZRN3, SLC66A2, RPL35A, DIP2C, TRDN, MACF1, FRMD4B, RUNX1T1, VCAN, RAC1, ACTC1, ARGLU1, MCM3, TCEAL5, MYO16, SPAG9, S100A13, MYL12A, PAFAH1B3, SOX4, RRM1, CXCL14, TMTC1, MAP2K1, ZBTB18, RNF217, TXNIP, PALMD, ENO3, ATP5MC1, PLAGL1, PTPRA, RASSF4, SRP14, AKR1B1, MCU, SHD, NCALD, EPB41, PLEKHM2, TCEAL7, HNRNPR, COL2A1, ATP2A2, MEX3A, CENPW, TAF10, CDC42EP3, MAPK1, ERP29, APLP2, RTL8C, COL4A5, MSX1, FAM107B, TMEM109, GSTA4, ANTXR2, HES6, CAP1, C12orf57, NOVA1, KLHL40, CCND3, GOLM1, NR2F1, CCDC8, EZH2, RPS20, YWHAQ, PDLIM5, RAB32, RBM25, KMT2A, TMEM258, NRK, KRT10, APCDD1, KPNA2, LRIG3, SOX2, PDGFA, RPL4, RPL18A, COL25A1, UBXN4, MT-ATP6, JOSD2, H2AZ1, ACTG1, SCRIB, HNRNPF, MT-CO3, LY6H, RPL24, SMC1A, CRIP2, RAB11A, USP9X, METTL9, ECI2, NUDT1, KLC1, OSBPL1A, SLC25A6, FKBP3, PAM, FRZB, SPTAN1, NPEPPS, FGFRL1, MYADM, CITED2, GAP43, RPS27, MYBPH, SEC61B, DIPK1B, HADHA, NENF, ZFHX3, SOX8, FGF9, RRAGD, VGLL2, LIMA1, RPS4X, TMCC2, HSPB3, FXR1, TM9SF3, LRIG1, PCOLCE, PTMA, SYNE2, NEB, SYT6, SAMD4A, ABRACL, NEGR1, DDI2, DCC, ADISSP, EVA1B, SEC61G, PAICS, SLC17A5, ATRX, CFDP1, HOXA9, ZNF428, RPL7A, CEP350, PARP9, CSRNP3, TLE4, RTN4, VAMP5, CKAP4, SERPING1, UGP2, TNNT1, TNNI2, MYO18B, KIF1B, KDM1A, UACA, YY1, BSG, WWTR1, MYL11, COL1A1, MSH6, RPL28, NEO1, RACK1, SPATS2L, DST, TSPAN3, PRDX6, COX7B, GJD2, TTN, UBE2I, BTF3, BIN1, STARD13, ID1, MTCH1, TXN, ENAH, ISCU, VCP, TNNC1, MPZL1, SRSF4, RFC1, MT-ND3, RPS19, GAS1, RPL23A, ACTA1, PTPN13, RPL11, SEC11C, ECPAS, FGFBP3, COL6A1, KLHL13, MAGED1, ITGA4, DDX5, MDK, HJV, RPS12, CMYA5, OFD1, UTRN, PLTP, GPC3, ANP32E, COL16A1, CAST, MYO18A, GPX4, SIRT2, STK25, ITSN1, RPL31, RSBN1L, PITX3, ZNF618, SGTA, PJA2, MAGOH, MYOT, ZCRB1, KIAA1671, VEGFB, DAG1, ZFP36L1, DGKD, PGM5, CHRNA1, FADS2, ANK1, TTLL7, UBTF, CD24, CKAP2, CALM3, SLC25A1, MCM7, DYNLT2B, YWHAH, P4HA2, WRNIP1, RPA3, FZD3, ADH5, PLCE1, PGRMC1, OGDH, SLC39A6, FNDC5, SOX6, COX17, JMJD1C, SBK1, TPI1, JAKMIP2, TMEM119, PPP2R3B, ANKS1A, CCNG2, PTK7, HIP1, MRC2, DZIP1, PXN, NUCLEOLIN, EEF1B2, EFNB2, CYB5R1, SEMA3D, RPL36, TSC22D3, SMARCD3, BCAT1, GYG1, SNCA, TIMM10, DCAF6, TM7SF2, TCEAL1, CHD3, RPS27A, SNRPD1, HIPK3, SNRNP25, CLIP2, RPL13A, CHD1, CENPH, IQSEC1, RPS5, CPNE1, LUC7L3, NXPE3, HECTD1, CNOT6L, GYS1, SELENOM, SMCHD1, BEX3, TPR, ABLIM3, ZNF292, ATP1B1, CCNY, GNG11, YBX1, ARL4C, ITSN2, NCOA1, DNMT1, RFX4, NSD2, SSR2, CSTB, EFNB3, AFAP1L1, DTYMK, FAM78A, PGLS, SLC29A1, KIF24, SSRP1, RPL37A, CTNNA1, NQO2, GOPC, UBE2R2, PALLD, SKA2, SMC2, SELENOW, HAUS1, NR2F2, ZMYND8, APP, MAP1A, BEX2, UBE3A, PHIP, SRL, WDR5, AFF3, PCSK1N, SRSF3, SRI, RPS16, PIGP, PPIB, LMOD3, ID3, YWHAB, TSHZ2, ARHGAP23, C1orf54, SC5D, NSD3, SGCA, MDH2, PHF6, DPYSL2, PHGDH, MYOM1, FITM1, TSC22D1, POU3F2, NAE1, LHFPL6, SPG21, TTC3, CAMK2D, GNG5, RAB34, CD46, PRKACA, RPL10A, RPL6, TMEM106C, HMGA2, FGF7, H4C3, CKS2, ELL, PCBP1, NLRP1, HDAC2, CASS4, PSME1, LYPD1, ST6GAL2, DNAJC7, MTERF2, STK32C, SMC6, MYO10, CHRNB1, TYMS, TSPAN12, RPL32, EMC10, ITGB1, OLFML2B, TP53I3, FLII, VPS35, ACTR2, EGLN3, GAPDH, SFPQ, RHOQ, HELLS, CDH15, HPF1, DYNLT1, PPDPF, PCBP4, NACA, KAT6B, PRDX4, MACIR, UBE3B, GNAI3, RGS2, CCND1, MRPL40, GADD45G, DNPH1, MAP7D1, GJA1, EIF4E2, SLF2

Column: 42003_2022_4264_MOESM3_ESM.xlsx-NephronProgenitor-Unnamed_0
Caption: renal disease. To generate kidney organoids to model TGFβ responses, we adapted the protocol of**1**  Supplementary Data 1
Genes (239): APOE, EFNB3, APCDD1, TMEM65, CCND1, IGFBP5, GAP43, GAS1, LGALS1, DPPA4, CRABP2, FEZ1, FOXP1, TUBB2B, PAFAH1B3, LRIG3, TBX3, CCBE1, FSTL1, H4C3, RND2, DCX, NPM1, FJX1, FZD2, APLP1, FTL, HMCN1, TMSB10, HES1, AP1S2, KDELR1, MEOX1, RFX4, ROR1, FZD3, MT-CO3, PTN, ID4, SOX2, CD63, CRABP1, RPS3, FLRT3, TLE4, CADM1, PAM, RAI14, RPL7A, BCHE, ZBTB20, MEIS3, HEBP2, CALD1, PSAP, OAF, AKAP12, CD99, PDGFA, CITED2, PHGDH, SPARC, ZFHX4, TTYH1, GMDS, PRDX4, DPYSL2, MAP2K2, S100A13, COXFA4, TIMP1, POU3F2, RPL29, GOLIM4, DAAM1, LMO4, CDH6, RPS7, TUBA1A, S100A11, RPL12, NFIA, SOBP, ROBO2, TPM1, EIF3B, GRID2, MSX2, TRIL, PCSK1N, PGM1, TXN, ID1, ZEB1, KIF1B, SFRP1, PCOLCE, PON2, PAX3, CSRNP3, MXRA8, RPL11, UQCRH, NOTCH3, MRPL40, CLIC1, FAT3, CCDC3, SPTBN1, ADAMTS19, HMGA2, TKT, SUCO, PLEKHA5, CHST12, TTC3, COL3A1, ITM2B, NOTUM, PCDH17, ODC1, EFNB2, AMOT, GSTO1, RPL8, PLS3, SEMA3A, HSPB1, PKDCC, DMRT2, SIX1, SOX11, MACF1, SAT1, CSTB, CNTNAP2, ACTG1, MAP1B, TCEAL7, NES, LMAN1, LRRN3, COX5A, ARL4C, ATOX1, RFLNB, GPC3, ARID5B, BEX1, TGFB2, NLRP1, BTG1, NEFM, LIMCH1, NKAIN4, PMEPA1, PLK2, HES4, MDK, EFEMP1, BTF3, EYA1, FTH1, COL5A2, BEX2, TBCA, SERPINF1, LYPD1, BST2, CCND2, MT-CO2, KIF21A, CXXC5, DCC, KCNG1, IGFBP7, MSX1, AEBP1, COL6A3, FOXC1, VAMP5, CKB, ROBO1, RPS18, SH3BGRL3, NOVA1, CIB2, MLLT11, APLP2, BCAT1, LRIG1, CDH2, AKR1C2, TMSB4X, YBX3, MZT2B, CALM1, PPP1R1A, LSAMP, FNBP1L, MXD4, MAP1A, CCDC80, NELL2, SFRP2, AFF2, NICOL1, ZIC2, TPM2, MT-ND4, PDGFC, PKP4, UNCX, CNN3, SULF1, RSPO3, RPS2, COL1A2, HTRA1, HES6, TUBB2A, RBP1, CLU, ATP1B1, RPL14, FARP1, IGFBP2, TPBG, CSRP2, H1-2, TCF15, EMP3, IGDCC3, PLCH1, NRP2, GJA1, MT-CO1, LY6H, MT-ND1

Column: 42003_2022_4264_MOESM3_ESM.xlsx-Neural_Progenitor_1-Unnamed_0
Caption: renal disease. To generate kidney organoids to model TGFβ responses, we adapted the protocol of**1**  Supplementary Data 1
Genes (760): FZD1, HSPD1, ACSF2, SNRPF, TCEAL8, BAZ1A, RPL23A, TUBA1A, LINGO1, DBN1, FNDC5, DHCR24, PLEKHM2, IGDCC3, ZNF385A, EYA2, RAB31, TMEM14C, RAB8B, SIM1, FADS1, GFRA1, AMOT, FGFRL1, CKB, SERINC1, RPL35, GRM4, PDXK, HTRA1, ATP5F1B, RCOR2, SUGT1, PRDX6, CCT4, SYT4, FAT1, ATP2B4, NDUFB1, RPL24, RPS23, CHD9, RNASE1, DST, CCND1, CCDC80, AFDN, MLLT11, EIF4B, TCEAL9, SERPINH1, RPS24, ATP2A1, RUNX1T1, LGALS1, THSD7B, WSB1, TMX1, EZR, CNTN1, PRXL2A, CENPF, NDST1, NES, MAP1A, VGLL4, SH3BGRL3, FBN2, MIDN, VEGFB, GPC6, KIF1A, CHLSN, TPM2, MORF4L1, UBA1, USP9X, ITM2C, SFRP1, CHD4, ATP6V0A1, SATB1, DLL3, DACH1, ZIC2, SOD1, CXXC5, SCG3, ERICH3, ANTXR2, GPRIN3, SMARCB1, NACA, SHOX2, MAP4K4, C1QTNF4, KIF5C, LPIN2, RDX, ID4, CBFA2T3, DNAJC12, IGFBP5, POU3F2, FRMD6, PDLIM4, PPP1R17, EFHD1, EIF3E, TRIL, ROCK1, SLC12A2, GNG4, DPYSL4, VCAN, RPS18, RASD1, ELAVL4, GSTO1, BICD1, CRACD, MCFD2, RAPGEF5, PAX3, FAT3, STX2, SLC25A13, MSRB2, DSTN, ARK2C, TAGLN3, RPL19, KMT2C, RPL39, SCD, RPL32, STK26, ADD3, MYL6, PRMT2, RTN4, LDB1, RAB32, NET1, RBP1, RPLP1, HMGCR, MAGOH, SMARCD2, EEF1A1, HNRNPAB, RHOU, CYCS, IRF2BPL, PSME1, PLTP, RPS26, AGAP3, COL4A5, THBS3, LZTS1, RACK1, APLP2, PTP4A3, SOX4, PANK3, PMEL, CCSER2, TLE5, ZNHIT3, FGFBP3, RPL3, ZNF358, OSTC, MT-CO3, PRDX1, TMSB15A, IRX1, ODC1, SACS, RFX4, CTHRC1, CD24, SSBP3, FKBP10, FBRSL1, SSTR2, FRZB, NAV1, DCXR, HES6, RPS8, USB1, BASP1, CENPV, NOTUM, BEX1, DYNLT1, SLC38A1, ST3GAL5, CCDC112, GNG11, PCSK1N, HES1, MAPK8, RPS12, MRPS6, CHGA, EIF4EBP2, AKT1, COL18A1, RASGEF1B, FAM171B, SLC4A7, BTF3, HERC1, TPI1, DYNC1H1, APMAP, TIAM2, SRRM3, PPP1R14A, ATP5PD, GRIK2, RPS14, RPL38, BBLN, QKI, MYL6B, BTG2, C1orf21, CASD1, TCF7L1, SLC25A1, AP2S1, CIB2, CSRP2, FEZ1, AHCY, CLIC1, PPP1R1A, ZMIZ1, STARD3NL, TAOK1, CACNA1H, PLCB4, RSPO3, COL4A2, SERBP1, MEST, TFDP2, VIM, RPL34, CERS6, RBFOX2, JPT1, NR2F6, RPL36, APCDD1, ATP6V0B, SYT7, TXNIP, MEX3A, SBK1, SIX1, RPS15A, CRIP2, TMEM65, DCC, NEUROD4, ETFA, ENO2, SPON2, RPS15, ATP2B1, COL6A2, KDM6B, TUBB2B, P4HA2, NEO1, MSI2, NHLH2, AKR7A2, MAGED2, B3GAT2, PHC2, COTL1, ACLY, AEBP1, RPL7, BCL7A, MRFAP1, RPL22L1, OST4, DAZAP1, ONECUT1, RPL8, DNM1, KLHL42, SAT1, ATOX1, CACNA1A, RPL30, TBCB, NRBP2, ZBTB18, RPS9, BTBD17, WFIKKN1, ARID3A, RPL28, PEG10, DYNLL1, SLC2A4RG, RPL9, RPL11, ADAM12, FGF18, NEFM, FZD3, TCF4, FAM107B, CNST, ACTG1, RPRM, TMEM181, VAMP5, B3GALT2, CHGB, RPS20, PSME2, RPL35A, CCNI, QPRT, CORO2A, CEP170, SDK2, KCNH2, RPS6, CSNK1E, NHLH1, ELAVL3, EFNB3, RNF24, TUBB, ATCAY, FABP3, CPXM1, PHF21B, LAGE3, RND3, RSBN1L, HEBP1, C11orf96, SRP14, PBRM1, CCDC50, NR2F1, MTHFD2, RTN2, RPL23, ELAVL2, MSX1, HSP90AB1, RTN1, CCND2, CDK6, NRP2, LRPAP1, SMOC1, RPL13A, SIPA1L2, RRBP1, BOC, TRIM9, ATP1B1, EBF1, RPL37A, RGS10, HOXA7, MT-CO1, SYT1, EML4, NUCLEOLIN, ONECUT2, MICAL3, TTYH1, SEC11A, PGLS, DEK, SSR2, INSM1, DNAJA1, JARID2, NGFR, IQSEC1, RPL7A, MXI1, SHF, MYL9, EIF3F, SNX3, CXCR4, AFAP1, RPS7, UACA, TCF15, RBFOX3, KLF7, CLU, DNAJC1, GPC2, ID2, TMEM47, IMPDH2, COL3A1, NLRP1, CADM1, ISG15, TTLL7, TLE4, YAP1, PREX1, ITGA7, STUM, FJX1, PLS3, LRCH2, NKD1, TPT1, RPL29, MICAL1, NDUFB8, TCEAL4, LOXL1, ABCA1, RPL10A, NEDD1, ZFHX3, PEBP1, RTN4RL2, EBF3, TOP2A, BPNT2, TCF12, EPB41, CRABP1, LYPD1, IFT22, IGF2BP1, MARCKSL1, RPS27, PFDN2, SNCG, RPS2, STMN3, SREBF2, RPL5, SGCB, NUDT3, PTN, RSRC1, TNC, CHRNA1, CITED2, CDH2, UTRN, STK39, ACTB, PTPRF, KALRN, SOX5, NEFL, TOMM7, CRABP2, CHST8, TNFRSF19, NSD3, RAP2B, HNRNPA1, GPX7, PMEPA1, STC1, CALM1, RTL8C, NAP1L1, CPEB4, SCARB2, SLC25A3, HDAC2, HSPB1, COX7A2, TMEM169, MAP1B, MPHOSPH10, SYT11, SNN, EIF4G2, PCOLCE, GSTP1, FAM78B, SOX11, CDK14, BST2, RPL27, COL1A2, EEF1D, TPM1, MT-ND3, ZFAND5, OAF, NQO2, MDFI, KCNQ2, CELF4, TPBG, TLE1, MRC2, CALD1, NDN, ACTN3, CEP15, ZEB1, RPL12, NTRK1, HTATSF1, SNRPD2, PDE5A, LRIG3, DSP, SERPING1, FZD2, TMED9, GABRB3, DCX, CHD3, IGFBPL1, STX1A, SOX2, PAM, GSK3B, PKDCC, XKR7, CDO1, SHD, SLK, SPART, SELENOM, C19orf53, RHBDL3, CNN3, COL16A1, RALGPS2, AKAP12, COL6A3, PHLDA1, SRRM4, BAALC, TIMP1, IER2, TP53INP1, CDH6, HRC, S100A10, CD99, CNR1, PTMS, FYN, COL2A1, SESN3, ARL4C, NDUFS5, CAP1, RPS16, GNB1, CYBA, YWHAG, TMEM59, CTBP2, NPM1, OLFM1, EMC10, IRX2, SEMA6B, DDX5, DRAXIN, CDKN2D, MAP1LC3B, RAB34, S100A6, NDUFC1, H1-2, YWHAZ, LMOD1, PRDM8, PLAGL1, MRPL57, ENC1, TMED10, FSTL1, RPS21, L1CAM, EIF3L, PDGFC, RPL37, HMGCS1, ZFP36L2, PRCP, TSPAN13, FSCN1, CNN2, VEGFD, DDAH2, PLXNA3, EMP2, TRIM71, DPYSL2, ID3, ARL4A, YBX1, CDKN1C, BTG1, NKAIN4, GAP43, AP1S2, PTMA, BRSK2, CHN1, CAST, MYEF2, E2F1, RPS27L, ASAP1, EIF3M, UBE2L6, NHERF1, RPL21, RBM3, SMARCA1, ATP8A1, PPP1R14C, GDI1, TLCD3B, RPL36A, ANXA2, PARM1, TRMT112, PXDN, KDM1A, DYRK2, ANKRD18A, MREG, NEUROG1, SLC35B4, FAIM2, COL1A1, MAPK8IP2, DYNC1LI1, LY6H, DNPH1, ZC2HC1A, PTX3, SFRP2, ZBTB7A, MANF, GPM6B, ANXA5, EIF2AK4, TACC2, PLEKHA5, MSX2, C14orf132, STMN2, TMSB10, NELL2, RAD21, GADD45A, RALGDS, ZBTB20, RPL31, PCBP4, CBFA2T2, TMEM97, ZFP36L1, TSPO, SDK1, RPAIN, GYPC, GOLIM4, PPP1R14B, TMSB4X, NUCKS1, RPL6, SEZ6L2, APOE, CCDC160, GLI3, IGFBP2, PON2, BEX3, KCNC1, ST13, UNCX, RPL18, STMN1, ISYNA1, RPS4X, IGFBP7, MAGED1, UBE2S, HMGN3, GAS1, SMS, IFITM3, RPS3, TUBB2A, RPL13, GPC3, MEX3B, ZNF521, KCNJ6, GSE1, NOTCH3, CHD7, CD81, ACAP3, SMPD3, IRF2BP2, MMP16, PODXL2, INA, POU4F1, CASK, YBX3, RPL27A, SPATS2L, RPS27A, GKAP1, BLVRB, RPS3A, ZFHX4, LSAMP, CELF1, NEB, SLC16A1, CPLX1, ID1, ITM2B, NCS1, BCAT1, NFIA, TLN1, NAV2, TCF3, RPS10, RBM17, PNMA2, HMGA2, TUBA4A, RPS29

Column: 42003_2022_4264_MOESM3_ESM.xlsx-Neural_Progenitor_2-Unnamed_0
Caption: renal disease. To generate kidney organoids to model TGFβ responses, we adapted the protocol of**1**  Supplementary Data 1
Genes (1054): DHX36, TGIF1, RPL7, COL4A5, AKAP13, CMTM3, DYNC1I2, TENM3, EFS, CD81, H3-3B, LY6H, FSIP2, SMC4, SLC25A5, NHLH2, SYNRG, SNAP25, TUBB2A, ZNF385A, LSM3, RPL36A, PRKAR2B, ATP5ME, MYO10, PNRC2, RERE, MLLT11, ATP5MF, PPIB, ACTB, EIF3K, SELENOW, NACA, KIF21A, PSMC3, KDM1A, STMN3, FBN2, H1-0, YWHAQ, ZEB1, CYYR1, ANK3, CENPF, S100A13, ANK2, HNRNPM, DDOST, PKIA, IGFBP7, DYNLL2, RPL13A, TIMM13, ANP32A, SLC25A3, KIF1A, RPL9, GTF2F2, COPS6, FAU, CRABP1, SLC16A1, EFHD1, MRPL14, TPI1, SNRPD2, MYL9, UBC, SHD, VGLL4, VIM, ATP5F1E, RPS3A, CALR, FZD2, EML4, RPS20, DACH1, SLC25A6, TMEM9, PHB1, CSNK1E, MEST, SNRNP25, KRT10, GNG11, PSMA3, EZR, ISYNA1, SERPING1, MTURN, ADCYAP1, LPIN2, DDIT4, S100A6, TAGLN3, KALRN, ETFB, TKT, LRCH2, PABPC1, CCNI, TUBB2B, PTPN13, APLP2, CACNA2D1, ATP1B1, RPL35, STK26, UTRN, KAT6B, RAB3B, ZFHX3, DAP, ZNF462, NGFR, TRIM36, GNG3, TMSB10, NUCB2, TSPO, APP, SLC39A6, BCAT1, LDHA, CETN2, VAMP5, TIMP1, FGFBP3, EEF1A1, NHLH1, LNPK, SCG2, LTBP4, GMPS, CENPW, HNRNPA1, MEIS3, RPL35A, ELAVL3, BANF1, SSBP1, RPL24, SPART, ERI3, TXNIP, TUBA1B, TMEM176A, ATRAID, ZBTB18, TUBA1A, COL6A1, TIMCC, RPL27, SPARC, PGLS, NPM1, LHX2, ATP5MJ, CCDC50, BCL7C, MAD2L1, THSD7A, DLL3, KLF7, NCALD, CYRIA, DYNLT1, MEX3A, SNRPC, RPS25, FLNA, ADGRG1, RTN1, PAICS, SIGMAR1, TOP2A, TMEM106C, NDUFS6, CTHRC1, CALD1, KIF1B, MT-ND3, HADHB, SAT1, MYEF2, AGAP1, GMNN, LSM4, TFDP2, PRELID1, RPL32, C1orf54, RPL21, HMGB1, EIF1B, CD99, MORF4L1, FAT3, CZIB, XPO1, NDUFAF8, MAGED2, TMTC4, FTL, IGFBP5, NCAM1, EPB41, CDH6, CRABP2, RPS3, SGCB, MYL12A, CELF4, MDK, MSX1, RRBP1, RPS4X, BTF3, TBCA, COL2A1, SERINC1, HTRA1, RSPO3, CNTNAP2, ANAPC16, TERF2IP, RPSA, PTMS, DCC, H1-2, DDR1, ATCAY, NDUFC1, AHCY, PSMG1, APC, HNRNPF, PHPT1, NAP1L1, GLO1, AURKAIP1, NIN, STMN2, DST, KMT2C, WASF2, PLTP, CMIP, SSTR2, DSP, HMGA1, ZIC2, RTL8C, STMN4, MRPL51, CKAP2, GAP43, RPL8, MAP4K4, RAB34, KLHL35, AKIRIN2, CHD4, RND3, HSP90B1, ARL6IP4, SOX4, JPH4, MPHOSPH8, PHGDH, TOMM7, ELOB, CBLB, RTN3, PLPPR3, RPL23A, HOXA9, RPAIN, ERH, ANAPC11, SRM, CPE, RPS18, H2AX, EBF3, ABRACL, PSMB4, RPS19, PMEL, MSI2, HSPA5, SSBP3, JAKMIP2, EFNB2, CCDC112, RPL29, TMEM176B, PDIA3, SLC25A39, MAGOH, MYCBP2, MT-ATP6, SETBP1, RPL34, DCX, MT-ND4, TSPAN5, RPL4, RPL38, NKAIN4, ELAVL4, USP1, TPM1, RPRM, FARP1, TPM4, PLAGL1, TSPAN6, IPO5, RPS10, TCEAL9, KIFAP3, MDH1, GAS1, RHBDL3, PPP1R17, COL1A1, INA, HMGA2, GRN, PFDN5, SCRT1, NICOL1, HINT2, ATP5F1D, EFNB1, ENO1, UFC1, TBCB, CTNNAL1, LGALS1, CHGA, CNBP, SERPINH1, RHOC, FBRSL1, EIF4EBP1, EBF1, MAP1B, ANP32E, KTN1, ADD3, KDM5B, RPL36, CXADR, DBN1, RFX4, OGFRL1, HOXB7, MRPL57, NPM3, CPEB4, ATP1B3, DESI2, MZT2B, AFAP1, UQCR10, VAT1, WDR43, CCT4, MDFI, SNF8, P4HB, BARHL2, CDO1, MRPL11, ACVR2B, VPS35, FSTL1, RPL30, SFRP1, ATL1, RPL36AL, TULP4, MYH9, ID2, CENPU, DGCR6L, RPL41, SELENOM, LRIG3, UBE2QL1, COL6A3, FAM107B, SNRPG, CSRP2, MT-CO3, SEMA6A, KLHL24, BRSK2, AKR1B1, NOTCH3, ECI1, CKS2, DZIP1, DYNC1H1, TPT1, CCDC80, CCDC124, SSR3, GINS2, SRSF9, VEGFB, H2AZ1, HLA-A, MSH6, MLEC, CLASP2, EPS8L1, DRAP1, WASF1, BTG2, KMT2A, SLC2A4RG, NDRG4, LSAMP, RAB13, TLN1, EIF4G2, PDIA4, HMGXB4, RPL22, PAFAH1B1, FERMT2, N4BP2, CDKN2D, NUDT1, CDC42, RBPJ, PPP1R14B, KIF3A, SEC61G, TCF7L1, ITM2C, ILF2, GREM2, FNBP1L, MID1, RNASEH2C, PCBP2, QPRT, GUK1, HSP90AA1, RPLP2, PREX1, MRPS26, GSTM3, FHL1, ID1, SOD1, RACK1, S100A11, EIF5A, SYT11, BARHL1, KIF20B, SDF4, DPYSL2, HSD17B10, RIMS3, CAPN2, PPP1R15A, GLRX5, PAIP2, MRPS15, CELSR2, PFN1, OSTC, RPL22L1, FSCN1, GABARAPL2, CELF3, EEF1B2, TSHZ3, COPRS, NEUROD4, YWHAG, GJA1, ALYREF, SEC61B, COL1A2, TMEM14C, RPS14, YBX3, ONECUT2, FKBP10, TRMT112, FJX1, MRC2, MICOS13, CALM1, RPS9, FYN, PHB2, PKM, DNMT1, CSTB, POLR2L, TPBG, SYT1, DCLK1, LHX9, SF3B5, RANBP1, OSBPL8, PEG10, DAAM1, NOVA1, UQCC3, EIF2AK4, PLS3, SPRY2, GPC3, RAB2A, CORO2B, RPN2, OAF, ECI2, GOLIM4, UACA, TMSB4X, TAGLN2, NDN, RTRAF, NFASC, PARD3, COL5A2, GNB1, FUS, ATP5MG, POU2F2, LOXL1, ANP32B, DPYSL3, MINDY2, GDI1, CADPS, EDIL3, RPS27A, IFITM3, POLD2, MT-CO2, RPL12, RPS24, PAK3, COL6A2, EMP2, RND2, BST2, RPS13, SIX1, PARK7, SEZ6L2, NENF, TPM2, IER2, MAP6, RPL28, DYNC1LI1, DBI, MYO1B, PARP1, MARCKSL1, LTA4H, RPLP0, CALM3, NUCKS1, RPL10A, ST13, CNTN2, GSTO1, TCEAL7, LSM7, SNX5, C14orf132, YWHAB, NUCLEOLIN, TMSB15A, TUBB4B, RPLP1, PBRM1, EIF3G, CPXM1, ATP5PD, RPL37, SYNE2, TUBB4A, AKAP9, NFIA, TLCD3B, UQCRH, QKI, PGM2L1, MIB1, BCL7A, SMARCAD1, H4C3, PHLDA1, EMP3, TMEM97, SNRPB, RUSC1, COL4A2, PRDX6, AP3B1, PSME2, PON2, HMGB2, NDUFS8, CRYBG3, AFDN, YBX1, SFRP2, NUTF2, TRAPPC2L, POLE4, TMEM132A, SMIM19, SNX3, AUTS2, ATP5MC1, CTNNA1, GOLM1, BOC, VCL, PSMD8, CEP15, EIF3E, SEM1, ODC1, LAPTM4A, POLR2I, MXD4, HDAC2, HSP90AB1, HES6, PAX3, SH3BGRL, MAD2L2, G6PC3, RPL18, PAK2, NDUFB6, HPF1, TMEM47, CPNE3, FRZB, RCN2, RPS6, ERG28, DENND1B, HINT1, CD24, EFNB3, SERBP1, MIER1, SLC8A1, G3BP1, SESTD1, SMC5, NANS, RAB32, SRGAP1, SPAG9, HDLBP, EIF2AK2, IGFBP2, CDK5R1, SARAF, SNRPF, RTF1, ST18, AP1S2, EIF3B, IGFBPL1, RPS12, HSPD1, KDM6B, MCM3, RAN, PPP1CA, TOMM22, LDHB, RPL37A, ATP5MC2, BTG1, KLHL13, RNF7, NES, OST4, C1QBP, VCAN, COTL1, MGAT4C, NEO1, YWHAH, BASP1, EIF3D, ARL4D, SMARCA5, MDH2, COA4, DPYSL4, TMEM158, RPS5, RGS16, AKAP12, NSD3, RSL1D1, RPL7A, NDUFV1, PTN, STARD3NL, PIR, NDUFS5, SMC2, GYPC, KLHDC8A, DAD1, SLC38A1, TMEM134, RARRES2, VCP, EIF3M, RALGPS2, SCN3A, UQCC2, SOX11, ADGRL3, KMT2E, PRCP, EEF1D, PCOLCE, DTD1, COL3A1, VEZF1, IRF2BPL, SEPHS1, GGCT, SCG3, FTH1, TUBB, CHD7, CCDC34, PALLD, CECR2, PKDCC, NAV1, BTBD3, DPYSL5, HOXB9, NAV2, ZNRF3, SINHCAF, RPA3, HSPE1, CD164, ENC1, TSPAN18, NHERF1, CDK4, SNCG, NDUFA1, TCEAL8, CAMTA1, ID3, ANXA5, GPM6B, EIF1, AKR7A2, AEBP1, PRDX4, RUNX1T1, NUDCD2, APC2, RBFOX2, DEK, RTN4, SH3BGRL3, RPL23, ENOX2, UCHL1, MIDN, IFT57, ZFP36L1, HEBP1, BAZ2B, JUND, BEX2, DNAJA1, MAP1LC3B, DMAC1, MT-ND1, CHCHD10, NKD1, PCNA, ZNF704, ARLN, LYPD1, PTPRG, GSTP1, TRAK1, RPS29, TMED9, PCMT1, XRCC6, RPS7, ZFP36L2, GPC2, SAMD1, PHF6, RPL3, BLVRB, GADD45GIP1, HES1, GANAB, RPS15A, FOXP1, MAP1A, PEX2, CITED2, LRPAP1, COL18A1, SERP1, LAGE3, FSD1L, RPL6, TMED10, PCBP4, RPS21, GLI3, CEP170, FAM171B, YAP1, PHF21B, SCG5, PDGFC, RPL5, SEC31A, PMEPA1, HMGN1, SVIL, NDUFAF2, PDIA6, EIF4A2, GTF2H5, EMC10, SSRP1, MARCKS, RFC1, CRTAP, CYBA, MYL6, GGH, INAFM1, C19orf53, AMD1, DUT, SHC2, OCIAD2, NDST3, KIDINS220, DYNLL1, ROMO1, TMA7, EVA1B, DNAJC1, CENPH, UBA52, UQCR11, GNG4, ARK2C, MAP2, HADHA, DDAH2, PDLIM4, YWHAZ, TCF7L2, TTYH1, AP2S1, ZC2HC1A, SBK1, JUN, GSE1, RBM17, CYC1, RPL31, RPL13, RAB33A, PSMB3, LZTS1, MAPT, MAGED1, RPL39, RALGDS, SRSF3, PDLIM7, RPS28, COPZ1, DYNC2I2, DTYMK, NDUFB1, CDKN1C, ZBTB20, TMEM65, MAPK8, ZNF292, CAMK2N1, HSPB1, DYNC1LI2, NASP, RRM1, SNRPE, MAP2K2, POLR2J, STMN1, RSBN1, BEX1, TRAM1, RPS2, EIF3F, CCND1, GABRB3, SNRPA, PSMA5, SNRPD1, APCDD1, FAT1, ELAVL2, RPL19, TOX3, NR2F2, GNG5, TRIL, HSBP1, TXN, CASD1, NT5DC2, SNU13, NOP53, GPRIN3, RPL11, EIF4G1, LMAN2, HELLS, GAPDH, SEC11A, RPL14, RPL10, CKAP4, RPS16, NAA38, HTATSF1, RPS11, ARHGAP21, CCDC8, ARMCX3, NAXE, RBIS, CARHSP1, PXDN, KIF5A, APOE, TRIM2, SIVA1, TSPYL4, RPL18A, OLIG3, NR2F1, SNN, DNER, RBP1, RTN4R, TTLL7, PTTG1, ATAD5, RPS23, RPS27, RPS8, NDUFA11, TYMS, CKB, CNN2, NSG1, ENO2, MYO6, RWDD1, FIS1, KIF5C, CASK, STOML2, UQCRQ, LSM5, TRAF4, SSR2, BEX3, MT-CO1, ATOH1, PBX3, RCOR2, SRRM4, MSX2, RAC3, SMAD1, FAM162A, BICD1, SND1, ATOX1, CAST, LMAN1, UNCX, NSA2, DNPH1, NDUFB2, NOVA2, POU3F2, AMOT, IMPDH2, HADH, RPS26, SPATS2L, GPX7, CHLSN, ATP5MC3, SLC17A6, CD200, APLP1, DDX5, HNRNPD, NHP2, INSM1, GSK3B, FBL, ACTG1, BSG, MEIS2, JPT1, HMGN3, RPL27A, PRKX, RPS15, DUSP8
